Paper: PMC11290268
Gene lists read by software from the paper's tables and supplementary files (Rummagene). Names were converted to human gene symbols, whatever the organism studied; row order is not kept.

Column: 12864_2024_10673_MOESM1_ESM.docx-11-Abbreviation
Genes (25): TOP1, EEF1AKMT2, GALNT1, ATG16L1, KDM5A, GTPBP4, CCT6A, MTRR, AMT, KDM3A, PIGK, PIK3R4, STARD7, NAPA, CIAO3, PPIL4, HMOX2, RAPH1, AK6, UTP15, SVEP1, ATPSCKMT, PDCD6IP, CWC25, CTNNB1
